Paper: PMC13690867
Source: Rummagene, which extracts columns of genes from supplementary tables. Genes are given as human symbols even where the study used another organism, and not in the table's order.

Column: 401_2026_3103_MOESM1_ESM.docx-2-Target
Genes (5): CD68, GFAP, PECAM1, TARDBP, TSPO
